Paper: PMC12033249
Gene lists read by software from the paper's tables and supplementary files (Rummagene). Names were converted to human gene symbols, whatever the organism studied; row order is not kept.

Column: 41514_2025_205_MOESM2_ESM.xlsx-Index-Table
Genes (6): MMP11, CD82, ST7, SDCBP, DENND2B, CRYBG1
